Paper: PMC3859305
Source: Rummagene, which extracts columns of genes from supplementary tables. Genes are given as human symbols even where the study used another organism, and not in the table's order.

Column: v1.xml-Table_4-Gene
Genes (5): GPX1, GPX3, GPX4, SELENOF, SELENOP
